Source: Rummagene, which extracts columns of genes from supplementary tables. Genes are given as human symbols even where the study used another organism, and not in the table's order.

Genes (19): SLC45A2, HPS6, DTNBP1, SLC24A5, PDE6C, HPS5, ATF6, AP3B1, BLOC1S3, HPS4, OCA2, GNAT2, BLOC1S6, AP3D1, PDE6H, BLOC1S5, CNGA3, HPS3, TYRP1
Column: v1.xml-Table_1-Condition

Genes (18): BLOC1S6, TYRP1, HPS4, BLOC1S3, SLC24A5, BLOC1S5, AP3D1, HPS5, DTNBP1, SLC45A2, PDE6H, GNAT2, CNGA3, HPS6, ATF6, HPS3, PDE6C, OCA2
Column: v1.xml-Table_1-Location

Paper: PMC9341240
